Paper: PMC11504466
Gene lists read by software from the paper's tables and supplementary files (Rummagene). Names were converted to human gene symbols, whatever the organism studied; row order is not kept.

Column: biomedicines-12-02385.nxml-Table_5-CLUSTER
Genes (8): FH, MAX, SDHAF2, NF1, SDHB, SDHD, TMEM127, SDHC
